Paper: PMC5777765
Source: Rummagene, which extracts columns of genes from supplementary tables. Genes are given as human symbols even where the study used another organism, and not in the table's order.

Column: oncotarget-08-115202.nxml--Gene
Caption: The total RNA was prepared from the EMSCs and RL95-2 and HEC-**1**  Primer set of various genes used in qPCR and RT-PCRGAPDHPPAR-γOsteopontinAggrecanTGFBR1TGFBR2CXCL12ACTA2CDH2
Genes (6): ACTA2, CDH2, CXCL12, GAPDH, TGFBR1, TGFBR2
